Paper: PMC3894794
Source: Rummagene, which extracts columns of genes from supplementary tables. Genes are given as human symbols even where the study used another organism, and not in the table's order.

Column: bsr034e090.nxml--Gene_Symbol
Caption: progression, we gathered genes found in at least two independent epithelial cell-based studies [10,13,14,16,40,42–44,47–50] (**Table 1**)  Differentially expressed genes identified in DCIS showing up-regulation and down-regulation in epithelial cells between DCIS and IBCCompilation of differentially expressed genes in epithelial cells from DCIS and IBC selected from two independent studies. DCIS, ductal carcinoma in situ; IBC, invasive breast carcinoma, IC, in situ componentADFPANAPC13ARHGAP19CLTCL1ANXA1CLDN1LUMMFAP2MMP2SPARCSARCL1VIMPLAUBGNFAPSFRP1RRM2MMP11COL1A2FBN1CDH1GPCR11
Genes (20): SPARC, VIM, COL1A2, PLAU, ANAPC13, CLTCL1, CDH1, RRM2, SFRP1, ANXA1, BGN, PLIN2, FBN1, MMP11, MMP2, FAP, CLDN1, MFAP2, LUM, ARHGAP19
